Source: Rummagene, which extracts columns of genes from supplementary tables. Genes are given as human symbols even where the study used another organism, and not in the table's order.

Genes (17): SCD ACACA NFKB1 TJP1 IL6 LPL CHUK IL22 HMOX1 TLR4 CYP1A2 IL10 NQO1 CD36 FASN GOT2 CPT1A
Column: mmc1.docx-1-Gene_name; mmc1.docx-1-Gene_ID

Paper: PMC12477941
